Paper: PMC8360081
Source: Rummagene, which extracts columns of genes from supplementary tables. Genes are given as human symbols even where the study used another organism, and not in the table's order.

Column: MEN-21-1808.nxml--Classification
Caption: S4. The identified milk‐specific protein groups are β‐casein, κ‐casein, α‐lactalbumin, and β‐lactoglobulin‐like protein (Table **1**)  Milk‐specific, potential breast milk marker, antimicrobial, and age‐dependent protein groups detected from faecal samples. Number of identified razor + unique peptides is also shownMilk‐specificCSN3LALBALOC721853Potential markerPLIN2LPOAnti‐microbialC2C3C9IGHMJCHAINLCN2LTFLYZMUC1PIGRAge‐dependent
Genes (13): C9 CSN3 LYZ LTF JCHAIN PIGR C2 C3 LALBA LPO LCN2 MUC1 PLIN2
